Paper: PMC7641356
Source: Rummagene, which extracts columns of genes from supplementary tables. Genes are given as human symbols even where the study used another organism, and not in the table's order.

Column: pone.0235725.s014.xlsx-Sheet1-Unnamed_1
Caption: of our samples showed that 68% (64) of the 94 genes inventoried were present (**S2 Table**)  The expression result of meiosis specific and sexual related genes in different group comparisons in terms of Log FC (bold significant) and Padj values.For the 3 condition experiment, only result from unfused vs. intermediate and fused vs. intermediate were shown.(XLSX)  Click here for additional data file
Genes (46): ADARB1 ATRX BRCA1 BRCA2 CD9 CDC20 CDC34 DMC1 DNA2 EXO1 FBXW7 FEN1 HFM1 MLH1 MLH3 MND1 MRE11 MSH2 MSH3 MSH4 MSH5 MSH6 MUS81 PMS1 PMS2 PSMC3IP RAD17 RAD21 RAD50 RAD51 RAD52 REC114 REC8 RTEL1 SEC63 SLX4 SMC1A SMC2 SMC3 SMC4 SMC5 SMC6 SPO11 TPM1 XRCC5 XRCC6
